Source: Rummagene, which extracts columns of genes from supplementary tables. Genes are given as human symbols even where the study used another organism, and not in the table's order.

Genes (27): CTNNB1, CD244, HAVCR2, CD226, TIGIT, LILRB1, KIR3DL3, CBLB, LAIR1, KLRB1, KLRC2, KIR2DS4, KIR3DL1, LAIR2, CD96, PDCD1, CD38, KLRK1, KLRC1, KIR2DL4, CD2, KLRD1, KIR2DL1, KIR3DL2, KLRG1, KIR2DL3, KLRF1
Column: sciadv.adz1565_sm.pdf-13-SIGLEC7

Genes (27): AREG, RUNX3, CTSD, ARRDC3, RUNX1, ADAM9, ITGA1, RUNX2, FURIN, ADAM19, CD69, S1PR5, AHNAK, TIMP2, ITGB2, FLNA, ADAM17, CTNNB1, ITGAE, DPP4, MMP14, TIMP1, MMP25, MMP9, S1PR1, ADAM28, RGS1
Column: sciadv.adz1565_sm.pdf-13-CD44

Genes (12): CXCR3, TNFSF12, SELL, CCL4, IL32, XCL2, XCL1, SLAMF7, CCL3, TNFSF14, CCR7, CCL5
Column: sciadv.adz1565_sm.pdf-16-TNFSF11

Genes (13): PTGER4, IFNGR2, IFNAR2, TGFBR2, IFNAR1, IL23R, TGFBR3, PTGER1, IL21R, PTGER3, PTGER2, TGFBR1, IFNGR1
Column: sciadv.adz1565_sm.pdf-16-IL18RAP

Genes (58): BLTP3A, ADD1, EBNA1BP2, TRAPPC3, LRPAP1, ICAM3, ATP5ME, FOSL2, MTCH2, DCUN1D4, KATNAL1, RAB8A, TTC38, HPS5, SLC25A28, FERRY3, ADD3, IKBIP, RFK, KIFBP, NDUFA7, APMAP, DNMT1, LMF2, ZER1, CRYAB, PUS3, IPO9, TOMM6, RCE1, BEX3, MCUR1, YIF1B, SLC35D1, RAD17, TANK, RPUSD3, SLC1A4, RANGRF, NFKBIA, IWS1, APLP2, SON, MATCAP2, GAREM1, ATXN7L3, FBXL5, MTHFD2L, PSMD2, STRADA, XRCC1, CCT3, STX2, ATP2A2, NKAPD1, AQP3, JSRP1, IKBKG
Column: sciadv.adz1565_sm.pdf-44-Unnamed_1

Paper: PMC12829570
